Gene lists read by software from the paper's tables and supplementary files (Rummagene). Names were converted to human gene symbols, whatever the organism studied; row order is not kept.

Genes (8): MRGPRX2 TRPV1 GRIK2 TRPA1 IL31RA CD300LF ORAI1 IL31
Column: fimmu-16-1645095.nxml-Table_1-Targets

Paper: PMC12604997
